Paper: PMC6029029
Source: Rummagene, which extracts columns of genes from supplementary tables. Genes are given as human symbols even where the study used another organism, and not in the table's order.

Column: 12977_2018_423_MOESM1_ESM.xlsx-Table_S1-Gene
Caption: applying filters to remove phosphopeptides demonstrating unreliable detection in three technical replicate controls (Fig. **1**)  Additional file 1: Table S1. Phosphoproteomics data for peptides with large fold-changes at the 1- and 15- minute time points. Table S2. Shared proteins identified in the current study, CXCR4-HIV signaling, and the HIV-1 human protein interaction database. Table S3. Bioinformatic analysis of REACTOME pathways enriched for HIV-responsive phosphoproteins. Table S4. Cluster pathway enrichment analysis of HIV-responsive phosphoproteins. Table S5. Effects of kinase inhibitors on HIV-1 fusion, infection, and post-entry efficiency in primary CD4+ T cells.Table S6. Unprocessed proteomics data. Table S7. Phosphoproteomics data filtered by coefficient of variation (CV). Table S8. Phosphoproteomics data processed for false discovery rate (FDR) calculations. Table S9. Kinase-substrate enrichment analysis (KSEA) scores from phosphoproteomics data. Table S10. Dataset used for kinase-substrate enrichment analysis (KSEA) analysis
Genes (82): ABL1, AHNAK, ANKS1A, ARHGAP45, ATF7IP, BCLAF1, BIN2, CAD, CAVIN2, CD226, CHAMP1, CLIC1, CORO7, CTR9, CTTN, DCP1A, DDX41, DIDO1, EBAG9, EIF3G, EML4, FERMT3, FKBP5, FNBP1, HSP90AB1, HSPH1, HTATSF1, ICAM3, IMMT, INF2, INTS13, KDM2B, KMT2A, LARP1, LIG1, LIN37, LSP1, LUZP1, MARK2, MCM3, METTL16, MPIG6B, MPRIP, NAA30, NEXN, NKAP, NOP58, OXR1, PAG1, PDS5B, PHF2, PHKB, PLEKHO2, PMS2, PSD4, RALY, RANBP2, RBP3, RERE, RETREG3, SEC31A, SENP7, SH3KBP1, SMARCA2, SMARCA4, SNX12, SRRM2, SRSF9, STRIP2, STXBP5, SYNE1, TC2N, THRAP3, TMOD3, TOP2B, TOR1AIP1, TPD52L2, TRIM28, TUBB1, USP9X, VSIR, ZC3H18

Column: 12977_2018_423_MOESM1_ESM.xlsx-Table_S2-Proteins_in_common_between_the_current_study_and_previous_studies
Genes (111): ABLIM1, ACIN1, AGAP2, AHNAK, AMPD2, ANXA2, ARFGAP2, ARHGAP25, ARHGAP45, ARHGEF2, ARHGEF6, ARHGEF7, ARID1A, BIN1, BIN2, BUD13, CAD, CANX, CCNY, CD5, CLASP2, DBN1, DBNL, DCP1B, DIDO1, DNAJC9, DOCK10, DOCK11, EDC4, EPB41L2, ETS1, EVL, FKBP15, FUNDC2, FYB1, GNL1, GRAP2, HNRNPUL2, HP1BP3, HSP90AB1, IRAG2, KLC4, LARP1, LAT, LCP1, LMO7, LSM14A, LSP1, MAP4, MTDH, MYCBP2, MYO18A, NBEAL2, NCK1, NDRG1, NFATC2, NHERF1, NUCLEOLIN, OPTN, OSBPL8, PAG1, PAK2, PCNT, PLEC, PLEKHA2, PML, PNN, PPP1R7, PTPN6, PTPRCAP, PUM2, RANBP2, RAPGEF6, RASAL3, RCSD1, REPS1, RIPOR2, RPRD2, SAMSN1, SASH3, SEC22B, SENP7, SEPTIN6, SEPTIN9, SH3BP1, SIPA1, SIT1, SLK, SON, SPN, SPTAN1, SRRM1, SRRM2, SSB, STIM1, STK10, SYNRG, TBC1D10B, TBC1D5, THRAP3, THUMPD1, TLE3, TMPO, TP53BP1, TPD52L2, TPR, TRAT1, VIM, XRN2, ZC3H11A, ZC3H13

Column: 12977_2018_423_MOESM1_ESM.xlsx-Table_S2-Unnamed_1
Genes (400): AAK1, ABCF1, ABL1, ACIN1, ACLY, ACTB, ADCY6, ADD3, AGAP2, AHCTF1, AHNAK, AKAP13, ALDOA, AMPD2, ANK1, ANXA2, ARFGAP2, ARFGEF1, ARFGEF2, ARHGAP35, ARHGDIB, ARHGEF1, ARHGEF6, ARHGEF7, ARID1A, ATM, ATP5F1A, BACH2, BAD, BAG3, BAG6, BCL11B, BCLAF1, BCR, BICD2, BRD4, BRD8, BRPF1, BSG, BTK, CAD, CAMK1, CAMK2G, CAMK4, CANX, CASC3, CASP9, CCAR2, CCDC43, CCNH, CD226, CD5, CD7, CDC5L, CDV3, CEP170, CEP68, CERS2, CETN2, CHD3, CHMP7, CKAP5, CLDN5, CLIC1, CLNS1A, CLTB, CNST, COPB2, CPNE3, CPSF2, CREB1, CTPS1, CTR9, CTTN, CXCR4, CXXC1, DAXX, DBN1, DCAF8, DCP1A, DCP1B, DDB2, DDX1, DDX21, DDX46, DDX5, DDX55, DHX30, DIAPH1, DKC1, DLGAP4, DMXL1, DOCK10, DYNC1I2, EBAG9, EDC4, EEF1D, EEF2, EIF3B, EIF3E, EIF3G, EIF4B, EIF5B, EP300, EPB41, EPB41L2, EPS15, ETS1, EVL, F11R, FADD, FAM76B, FLII, FLNA, FXR2, FYN, G3BP1, GAK, GATAD2A, GH2, GIGYF2, GOLGA4, GOLGB1, GPA33, GPI, GPR183, GPS1, GSR, GTF2F1, GYPA, H2AX, H3-4, HDAC1, HDAC2, HDGF, HDGFL2, HLA-A, HLA-B, HLA-C, HMGN1, HNRNPA0, HNRNPA1, HNRNPA2B1, HNRNPC, HNRNPD, HNRNPDL, HNRNPK, HNRNPM, HSP90AA1, HSP90AB1, HSPB1, HSPD1, HSPH1, HTATSF1, HTT, HUWE1, ICAM3, IFI16, IL16, ILF2, IMPDH2, INO80B, INPP5D, ITGB1, ITGB3, IWS1, JUN, KALRN, KARS1, KAT6A, KAT7, KIDINS220, KIF1B, KMT2A, KPNA3, KPNA4, LARP1, LARP7, LAT, LBR, LCP1, LIMA1, LMNA, LRRC47, LSP1, LYN, MACROH2A1, MADD, MAP1A, MAP1B, MAP1S, MAP3K2, MAP3K7, MAP4, MATR3, MAVS, MBD2, MCM3, MCM3AP, MDN1, MECP2, MED14, MEPCE, MFAP1, MTDH, MTOR, MYEF2, MYH9, MYLK, MYO18A, NAP1L4, NBEAL2, NCK1, NCOR1, NDRG1, NEK9, NELFE, NFATC2, NFKB2, NFYA, NHERF1, NIFK, NIPBL, NOP58, NPM1, NRBP1, NSUN2, NUCKS1, NUCLEOLIN, NUDC, NUMA1, OSBPL3, PA2G4, PABPN1, PACS1, PAK2, PARP1, PBRM1, PCNT, PDE7A, PDPK1, PDS5B, PEBP1, PELP1, PGRMC2, PHF2, PHKA2, PHKB, PKN2, PLCB2, PLEC, PML, PPFIA1, PPFIBP1, PPP1R12A, PPP2R5D, PPP6R3, PRKAR1A, PRKAR2A, PRKAR2B, PRKCB, PRKCD, PRKCQ, PRKRA, PRP4K, PRRC2C, PSIP1, PSMD11, PSMD2, PTPRC, PUM2, R3HDM1, RAB11A, RAB11FIP1, RABEP1, RACGAP1, RAD23A, RALBP1, RANBP1, RANBP2, RAPGEF1, RAPGEF6, RBL2, RBM15, RBM15B, RBM17, RBM39, RBM5, RBMX, REPS2, RNF20, RNF213, ROCK2, RPL23A, RPL26, RPL27A, RPL29, RPL34, RPRD2, RPS27, RPS6KA3, RPS8, RRAS2, RRBP1, RSL1D1, SAFB, SAMHD1, SCAF1, SCFD1, SEC31A, SEC62, SEPTIN9, SETD1A, SETD1B, SF1, SF3A1, SF3B1, SFPQ, SH3KBP1, SLC2A1, SLC6A20, SLC9A1, SLU7, SMARCA2, SMARCA4, SMARCA5, SMARCC2, SMC3, SMC4, SND1, SNRNP70, SNTB1, SNX29, SON, SP100, SP110, SP140, SP3, SPEN, SPN, SPTAN1, SPTBN1, SQSTM1, SRF, SRRM1, SRRM2, SRRT, SRSF1, SRSF5, SRSF7, SRSF9, SSB, SSRP1, STARD3NL, STIM1, STMN1, SUPT6H, SYTL2, TAGLN2, TBC1D15, TC2N, TCOF1, TCP1, THBS1, THRAP3, THUMPD1, TJP2, TLN1, TLN2, TMEM63A, TMPO, TOM1L1, TOP2B, TOR1AIP1, TP53BP1, TPM1, TPM2, TPR, TRAPPC12, TRIM21, TRIM22, TRIM28, TUBA1A, TUBB1, U2SURP, UBE2O, UBR4, USO1, VCL, VCP, VDAC1, VDAC2, VIM, WNK1, XRN2, YTHDC2, ZBTB7A, ZNF148, ZNF326, ZYX

Column: 12977_2018_423_MOESM1_ESM.xlsx-Table_S2-Unnamed_2
Genes (55): ACIN1, AGAP2, AHNAK, AMPD2, ANXA2, ARFGAP2, ARHGEF6, ARHGEF7, ARID1A, CAD, CANX, CD5, DBN1, DCP1B, DOCK10, EDC4, EPB41L2, ETS1, EVL, HSP90AB1, LARP1, LAT, LCP1, LSP1, MAP4, MTDH, MYO18A, NBEAL2, NCK1, NDRG1, NFATC2, NHERF1, PAK2, PCNT, PLEC, PML, PUM2, RANBP2, RAPGEF6, RPRD2, SEPTIN9, SON, SPN, SPTAN1, SRRM1, SRRM2, SSB, STIM1, THRAP3, THUMPD1, TMPO, TP53BP1, TPR, VIM, XRN2

Column: 12977_2018_423_MOESM1_ESM.xlsx-Table_S7-Unnamed_1
Genes (1378): AAK1, ABCC4, ABCF1, ABI1, ABL1, ABLIM1, ABLIM3, ABRAXAS1, ACAD9, ACAP2, ACD, ACIN1, ACLY, ACSS2, ACTB, ADAM10, ADAM17, ADAM21, ADCY6, ADD1, ADD3, ADNP, AGAP2, AHCTF1, AHNAK, AHSG, AIF1, AKAP1, AKAP11, AKAP13, AKAP19, AKNA, AKR7A2, ALAD, ALDOA, ALG3, ALKBH5, AMPD2, ANK1, ANKRD11, ANKRD12, ANKS1A, ANXA2, AP3B1, APBB1IP, APOOL, APRT, ARAF, ARAP3, ARFGAP2, ARFGEF1, ARFGEF2, ARHGAP1, ARHGAP12, ARHGAP15, ARHGAP18, ARHGAP21, ARHGAP25, ARHGAP27, ARHGAP30, ARHGAP35, ARHGAP45, ARHGAP5, ARHGAP6, ARHGAP9, ARHGDIB, ARHGEF1, ARHGEF11, ARHGEF2, ARHGEF6, ARHGEF7, ARID1A, ARID4A, ARID4B, ARK2N, ARL6IP4, ARMC10, ARMCX3, ARPC1B, ARPP19, ARRB1, ASAP1, ASAP2, ASCC3, ASMTL, ATE1, ATF7IP, ATG2B, ATL1, ATM, ATP11B, ATP2A2, ATP2C1, ATP5F1A, ATP8A1, ATRX, ATXN2L, BACC1, BACH2, BAD, BAG3, BAG6, BAP1, BAZ1A, BAZ1B, BBX, BCKDHA, BCKDK, BCL11B, BCL2L13, BCL7C, BCLAF1, BCOR, BCR, BET1L, BICD2, BIN1, BIN2, BIRC6, BLOC1S3, BNIP2, BNIP3L, BOD1L1, BORCS6, BPTF, BRCA2, BRD1, BRD3, BRD4, BRD8, BRF1, BRPF1, BSG, BTK, BTN3A2, BUD13, BYSL, C11orf58, C12orf42, C12orf75, C16orf54, C1orf198, C1orf52, C2CD2L, C2CD5, CA13, CAAP1, CAD, CALD1, CAMK1, CAMK2D, CAMK2G, CAMK4, CAMKK2, CANX, CARD11, CARHSP1, CARMIL1, CARMIL2, CARS2, CASC3, CASP9, CASS4, CAST, CAVIN2, CBL, CBX3, CBX7, CCAR1, CCAR2, CCDC25, CCDC43, CCDC6, CCDC82, CCDC86, CCDC88B, CCL13, CCM2, CCNH, CCNL1, CCNL2, CCNY, CCR6, CCSER1, CD226, CD247, CD2AP, CD2BP2, CD44, CD5, CD7, CD84, CDC26, CDC5L, CDH6, CDK11A, CDK12, CDK13, CDK17, CDKN1B, CDS2, CDV3, CEBPZ, CEP135, CEP170, CEP250, CEP43, CEP68, CERS2, CETN2, CFL1, CGGBP1, CHAMP1, CHCHD3, CHD1L, CHD3, CHD4, CHD8, CHMP2B, CHMP4B, CHMP7, CIC, CIRSR, CKAP5, CLASP1, CLASP2, CLDN5, CLEC2L, CLIC1, CLK1, CLK4, CLN3, CLNS1A, CLTA, CLTB, CMTM6, CNOT12, CNOT2, CNOT9, CNST, CNTNAP4, CNTRL, COG5, COL17A1, COPA, COPB2, COPE, CORO1A, CORO7, CPNE3, CPSF2, CREB1, CRIP2, CRKL, CSRP1, CSTF2T, CTDP1, CTNNA1, CTNNBL1, CTPS1, CTPS2, CTR9, CTTN, CUL9, CXCR4, CXXC1, CYFIP1, CYTIP, DAXX, DBN1, DBNL, DCAF5, DCAF8, DCP1A, DCP1B, DDA1, DDB2, DDX1, DDX17, DDX21, DDX24, DDX31, DDX41, DDX46, DDX5, DDX55, DEF6, DEK, DENND2C, DENND4A, DENND4C, DENR, DGKG, DHX16, DHX30, DHX8, DIAPH1, DIDO1, DIS3L2, DKC1, DLGAP4, DMTN, DMXL1, DNAH17, DNAJC1, DNAJC9, DNMT3A, DNPEP, DNPH1, DOCK10, DOCK11, DOCK2, DOCK7, DOCK8, DOK1, DOK2, DOK3, DPF2, DTD1, DTX3L, DUS3L, DYNC1I2, DYNC1LI1, DYRK1A, EAF1, EBAG9, EDC4, EEF1B2, EEF1D, EEF2, EGFLAM, EGLN1, EIF2A, EIF2B1, EIF2B5, EIF3B, EIF3C, EIF3E, EIF3G, EIF4B, EIF4ENIF1, EIF4G3, EIF5B, ELF1, ELF4, ELMO1, EML3, EML4, ENGASE, EP300, EPB41, EPB41L2, EPRS1, EPS15, EPS15L1, ERCC5, ERICH1, ESAM, ESRP2, ESS2, ESYT1, ESYT2, ETS1, EVI2B, EVL, EXOC1, EXOC3L4, EXOSC9, F11R, F13A1, F2RL3, F5, FADD, FAF1, FAM114A2, FAM117B, FAM169A, FAM53B, FAM76B, FAM91A1, FBF1, FBL, FBXO4, FCER1G, FERMT3, FGA, FGD3, FGFR1OP2, FHOD1, FIP1L1, FKBP15, FKBP5, FLII, FLNA, FMNL1, FNBP1, FNBP1L, FNBP4, FNDC3B, FOSL2, FOXJ2, FOXK1, FOXO1, FRMD4B, FRY, FRYL, FST, FTSJ3, FUBP3, FUNDC2, FXR2, FYB1, FYN, G3BP1, GAK, GAPVD1, GAS2L1, GATAD2A, GBF1, GCFC2, GCN1, GCSAML, GFPT1, GH2, GIGYF1, GIGYF2, GIMAP5, GIMAP8, GIT1, GIT2, GLCCI1, GLYR1, GMIP, GNL1, GOLGA4, GOLGB1, GP1BA, GP1BB, GPA33, GPATCH11, GPATCH8, GPI, GPN1, GPR171, GPR18, GPR183, GPS1, GPSM3, GRAP2, GRIK3, GRK2, GRK5, GSK3A, GSR, GTF2F1, GTF3C3, GTF3C4, GTPBP1, GYPA, GYS1, H1-0, H1-2, H1-5, H2AX, H3-4, HABP4, HACD3, HARS2, HAUS6, HBB, HCLS1, HDAC1, HDAC2, HDAC4, HDAC7, HDGF, HDGFL2, HECTD1, HIRIP3, HIVEP2, HLA-A, HLA-B, HLA-C, HMG20A, HMGA1, HMGB2, HMGN1, HMGXB4, HNRNPA0, HNRNPA1, HNRNPA2B1, HNRNPC, HNRNPD, HNRNPDL, HNRNPH1, HNRNPH3, HNRNPK, HNRNPM, HNRNPUL2, HP1BP3, HS1BP3, HSP90AA1, HSP90AB1, HSP90B1, HSPA4, HSPB1, HSPBP1, HSPD1, HSPH1, HTATSF1, HTT, HUWE1, HYCC1, ICAM3, ICE1, IFI16, IKBKG, IL16, ILF2, ILK, IMMT, IMPDH2, INF2, ING5, INO80B, INPP5D, INTS1, INTS13, IPCEF1, IQGAP2, IQSEC1, IRAG1, IRAG2, IRF2BP2, IRF2BPL, IRS2, ITGA2B, ITGA4, ITGB1, ITGB3, ITPKB, ITPR1, IWS1, JCAD, JOSD1, JPT1, JUN, JUNB, KALRN, KARS1, KAT6A, KAT7, KCNAB1, KCNK9, KDM2A, KDM2B, KHSRP, KIAA1143, KIDINS220, KIF13B, KIF1B, KIF21A, KIF23, KLC2, KLC4, KMT2A, KMT2D, KPNA3, KPNA4, KRCC1, KRI1, KSR1, L3MBTL2, LAMTOR1, LARP1, LARP4B, LARP7, LAS1L, LASP1, LAT, LBR, LCK, LCP1, LEMD2, LEO1, LIG1, LIMA1, LIME1, LIMS1, LIN37, LMNA, LMO7, LNPK, LPXN, LRBA, LRCH1, LRRC47, LRRC8D, LRRFIP1, LRRFIP2, LRWD1, LSM14A, LSP1, LSR, LTBP1, LUZP1, LYN, MACF1, MACROH2A1, MADD, MAGED2, MAP1A, MAP1B, MAP1S, MAP3K1, MAP3K2, MAP3K3, MAP3K7, MAP3K8, MAP4, MAP4K1, MAP4K2, MAP7D1, MAPK11, MAPK14, MAPKAP1, MARK2, MAST3, MAST4, MATR3, MAVS, MBD2, MBP, MCM2, MCM3, MCM3AP, MDC1, MDN1, MDP1, MEAF6, MECP2, MED14, MED24, MEPCE, METTL16, METTL3, MFAP1, MFF, MFSD2B, MFSD6, MIA2, MIB2, MIEF1, MIER1, MINDY1, MINK1, MKNK1, MLF2, MOB1A, MPHOSPH8, MPIG6B, MPP7, MPRIP, MSH6, MSL3, MSN, MTDH, MTFR1L, MTMR12, MTMR2, MTOR, MTPN, MTRES1, MTSS1, MVB12A, MYCBP2, MYCT1, MYEF2, MYH9, MYLK, MYO18A, MYO1C, MYO9B, NAA30, NAA35, NAGK, NAP1L4, NBAS, NBEAL2, NBN, NCAPG, NCBP1, NCBP3, NCF2, NCK1, NCK2, NCOA2, NCOA7, NCOR1, NDRG1, NDRG3, NEDD1, NEK1, NEK7, NEK9, NELFE, NEXN, NF2, NFATC2, NFKB2, NFRKB, NFYA, NHERF1, NIBAN1, NIFK, NIN, NIPBL, NKAP, NKTR, NMT1, NOB1, NOC2L, NOLC1, NOP56, NOP58, NPM1, NRBP1, NRBP2, NRDC, NSFL1C, NSUN2, NUCKS1, NUCLEOLIN, NUDC, NUDCD3, NUFIP2, NUMA1, NUP214, NUP98, OGFR, OPTN, OR1C1, OSBP, OSBPL3, OSBPL8, OSTF1, OSTM1, OTUD4, OXR1, OXSR1, P2RX3, P2RY8, PA2G4, PABIR1, PABIR2, PABPN1, PACS1, PAG1, PAGR1, PAK2, PALM2AKAP2, PANK2, PANK4, PARD3, PARN, PARP1, PATL1, PAXX, PBRM1, PCM1, PCNP, PCNT, PCYT1A, PCYT1B, PDAP1, PDCD4, PDE5A, PDE7A, PDHA1, PDHA2, PDLIM1, PDLIM2, PDPK1, PDS5A, PDS5B, PDYN, PEA15, PEAR1, PEBP1, PECAM1, PELP1, PFKFB3, PFKP, PFN1, PGAM1, PGRMC1, PGRMC2, PHACTR4, PHC3, PHF14, PHF2, PHF3, PHF8, PHIP, PHKA2, PHKB, PHLPP1, PHRF1, PI4KB, PIEZO1, PIK3R6, PIKFYVE, PITPNM2, PKM, PKN2, PKN3, PLA2G4A, PLCB2, PLCL1, PLEC, PLEKHA2, PLEKHG2, PLEKHO1, PLEKHO2, PLG, PLK1, PLS3, PLXDC2, PML, PMS2, PNN, POGZ, POLD3, POLR2A, PPA2, PPAN, PPFIA1, PPFIBP1, PPHLN1, PPP1R12A, PPP1R12C, PPP1R14A, PPP1R2B, PPP1R3E, PPP1R7, PPP1R9B, PPP2R5D, PPP3CB, PPP3CC, PPP6R1, PPP6R3, PRAM1, PRCC, PRDX6, PREX1, PRKAB2, PRKAR1A, PRKAR1B, PRKAR2A, PRKAR2B, PRKCB, PRKCD, PRKCH, PRKCQ, PRKD2, PRKDC, PRKRA, PROSER2, PRP4K, PRPF3, PRPF40A, PRR12, PRRC2C, PSD2, PSD4, PSIP1, PSMA3, PSMA5, PSMD1, PSMD11, PSMD2, PTDSS2, PTGES3, PTPN12, PTPN13, PTPN22, PTPN6, PTPN7, PTPRC, PTPRCAP, PUM1, PUM2, PURB, PUS1, PWP1, PWWP2A, PYGO2, R3HDM1, RAB11A, RAB11FIP1, RAB15, RAB37, RAB4B, RAB8A, RABEP1, RABGAP1L, RABL6, RACGAP1, RAD23A, RAD9A, RALBP1, RALGAPA1, RALGAPA2, RALY, RAN, RANBP1, RANBP2, RANBP3, RAP1GAP2, RAPGEF1, RAPGEF2, RAPGEF6, RASA3, RASAL3, RASGRP2, RBBP6, RBL1, RBL2, RBM12B, RBM14, RBM15, RBM15B, RBM17, RBM25, RBM33, RBM34, RBM39, RBM5, RBM6, RBM7, RBM8A, RBMX, RBMXL1, RBMXL3, RBP3, RCHY1, RCSD1, REEP4, REM1, REPS1, REPS2, RER1, RERE, RETREG2, RETREG3, REXO2, RFC1, RFTN1, RFX5, RGCC, RGS14, RGS19, RGS3, RHBDD1, RHBDF2, RIC8A, RICTOR, RIF1, RIPOR2, RMDN3, RMND5B, RNF169, RNF20, RNF213, RNF25, RNF31, RNPS1, ROBO2, ROCK2, RPAP2, RPAP3, RPL13, RPL21, RPL23A, RPL26, RPL27A, RPL29, RPL34, RPRD2, RPS14, RPS27, RPS27L, RPS3, RPS3A, RPS6KA1, RPS6KA3, RPS6KA4, RPS8, RPTOR, RRAGC, RRAS2, RRBP1, RRP1B, RSF1, RSL1D1, RSRC2, RTN1, RUNX1, RWDD2B, SAFB, SAFB2, SAMD14, SAMHD1, SAMSN1, SAP30BP, SASH3, SATB1, SAXO6, SCAF1, SCAF11, SCAMP2, SCARF1, SCFD1, SCYL2, SDAD1, SDE2, SEC16A, SEC22B, SEC23IP, SEC31A, SEC62, SEMA4D, SENP7, SEPTIN1, SEPTIN4, SEPTIN6, SEPTIN7, SEPTIN9, SERBP1, SERINC1, SETD1A, SETD1B, SETD2, SETMAR, SF1, SF3A1, SF3B1, SF3B2, SFPQ, SFSWAP, SGPP1, SGTB, SH2D2A, SH3BP1, SH3GL1, SH3KBP1, SIGIRR, SIK2, SIK3, SIN3A, SIPA1, SIT1, SKAP2, SKIC2, SLA2, SLAIN2, SLC12A6, SLC16A1, SLC16A7, SLC2A1, SLC2A3, SLC35D3, SLC35F6, SLC38A1, SLC38A12, SLC4A1AP, SLC6A20, SLC7A6OS, SLC9A1, SLK, SLTM, SLU7, SMARCA2, SMARCA4, SMARCA5, SMARCC2, SMARCE1, SMC1A, SMC3, SMC4, SMIM1, SMTN, SNAP23, SNCA, SND1, SNIP1, SNN, SNRNP200, SNRNP70, SNTB1, SNW1, SNX12, SNX29, SNX3, SON, SORBS3, SORT1, SP100, SP110, SP140, SP3, SPAG9, SPECC1, SPECC1L, SPEN, SPN, SPTA1, SPTAN1, SPTB, SPTBN1, SQSTM1, SRCAP, SRF, SRPK1, SRPRA, SRRM1, SRRM2, SRRT, SRSF1, SRSF10, SRSF11, SRSF2, SRSF5, SRSF6, SRSF7, SRSF9, SSB, SSBP1, SSH1, SSH3, SSRP1, ST13, STAM2, STARD3NL, STIM1, STK10, STK11, STK11IP, STK3, STK39, STK4, STMN1, STOM, STON2, STRIP1, STRIP2, STRN, STRN3, STT3B, STX11, STX4, STX7, STXBP5, SUB1, SUDS3, SUPT6H, SURF2, SUSD3, SVIL, SYAP1, SYMPK, SYNE1, SYNE2, SYNJ1, SYNRG, SYTL1, SYTL2, SYTL3, SYTL4, SZRD1, TACC1, TAF12, TAF15, TAF3, TAF7, TAGAP, TAGLN2, TANK, TAOK3, TBC1D1, TBC1D10B, TBC1D10C, TBC1D15, TBC1D22A, TBC1D25, TBC1D2B, TBC1D5, TBC1D9B, TBXA2R, TC2N, TCEA1, TCEAL3, TCOF1, TCP1, TERF2IP, TESPA1, TET1, TFAP4, TFIP11, TGFB1I1, THAP12, THBS1, THEMIS, THOC2, THRAP3, THUMPD1, TIAM1, TIMM8A, TJAP1, TJP2, TLE3, TLE4, TLN1, TLN2, TMBIM1, TMC8, TMCC1, TMCC2, TMEM179B, TMEM40, TMEM63A, TMEM87A, TMEM94, TMF1, TMOD3, TMPO, TMSB4X, TMX1, TMX4, TNIK, TNRC6B, TNRC6C, TNS1, TOE1, TOM1, TOM1L1, TOMM20, TOMM70, TOP2A, TOP2B, TOR1AIP1, TOR4A, TP53BP1, TP53I11, TP53RK, TPD52L2, TPI1, TPM1, TPM2, TPR, TRA2A, TRAFD1, TRAPPC10, TRAPPC12, TRAPPC9, TRAT1, TRIM21, TRIM22, TRIM25, TRIM28, TRIP10, TRIP12, TRIR, TRPC6, TSC1, TSC22D4, TSG101, TSNAX, TSSC4, TTC1, TTC7A, TTN, TUBA1A, TUBA4A, TUBB1, U2AF2, U2SURP, UBAC1, UBE2O, UBE2V1, UBE4B, UBN1, UBR4, UBR5, UBXN4, UFD1, UIMC1, URI1, USO1, USP10, USP15, USP28, USP39, USP4, USP42, USP47, USP7, USP8, USP9X, UTP14A, UTP18, VAMP2, VAMP8, VAPA, VAPB, VASP, VCL, VCP, VCPIP1, VDAC1, VDAC2, VIM, VIRMA, VPS13C, VPS13D, VPS50, VRK1, VSIR, WAPL, WDR20, WDR26, WDR37, WDR44, WDR55, WDR59, WDR70, WDTC1, WIPF1, WIPI2, WNK1, WRNIP1, WTAP, XPC, XRCC1, XRN2, YTHDC1, YTHDC2, ZBTB17, ZBTB21, ZBTB7A, ZC3H11A, ZC3H13, ZC3H14, ZC3H18, ZC3H4, ZC3HAV1, ZC3HAV1L, ZCCHC8, ZDHHC18, ZDHHC5, ZFYVE19, ZGPAT, ZMYM4, ZMYND11, ZNF148, ZNF185, ZNF22, ZNF276, ZNF318, ZNF326, ZNF446, ZNF468, ZNF654, ZNF740, ZRANB2, ZRSR2, ZYX, ZZEF1

Column: 12977_2018_423_MOESM1_ESM.xlsx-Table_S8-Unnamed_1
Genes (1353): AAK1, ABCC4, ABCF1, ABI1, ABL1, ABLIM1, ABLIM3, ABRAXAS1, ACAD9, ACAP2, ACD, ACIN1, ACLY, ACSS2, ACTB, ADAM10, ADAM17, ADAM21, ADCY6, ADD1, ADD3, ADNP, AGAP2, AHCTF1, AHNAK, AHSG, AIF1, AKAP1, AKAP11, AKAP13, AKAP19, AKNA, ALAD, ALDOA, ALG3, ALKBH5, AMPD2, ANK1, ANKRD12, ANKS1A, ANXA2, AP3B1, APBB1IP, APOOL, APRT, ARAF, ARAP3, ARFGAP2, ARFGEF1, ARFGEF2, ARHGAP1, ARHGAP12, ARHGAP15, ARHGAP18, ARHGAP21, ARHGAP25, ARHGAP27, ARHGAP30, ARHGAP35, ARHGAP45, ARHGAP5, ARHGAP6, ARHGAP9, ARHGDIB, ARHGEF1, ARHGEF11, ARHGEF2, ARHGEF6, ARHGEF7, ARID1A, ARID4A, ARID4B, ARK2N, ARL6IP4, ARMC10, ARMCX3, ARPC1B, ARPP19, ASAP1, ASAP2, ASCC3, ASMTL, ATE1, ATF7IP, ATG2B, ATL1, ATM, ATP11B, ATP2A2, ATP2C1, ATP5F1A, ATP8A1, ATRX, ATXN2L, BACC1, BACH2, BAD, BAG3, BAG6, BAP1, BAZ1A, BAZ1B, BBX, BCKDHA, BCKDK, BCL11B, BCL7C, BCLAF1, BCOR, BCR, BET1L, BICD2, BIN1, BIN2, BIRC6, BLOC1S3, BNIP2, BNIP3L, BOD1L1, BORCS6, BPTF, BRCA2, BRD1, BRD3, BRD4, BRD8, BRF1, BRPF1, BSG, BTK, BTN3A2, BUD13, BYSL, C11orf58, C12orf42, C12orf75, C16orf54, C1orf198, C1orf52, C2CD2L, C2CD5, CA13, CAAP1, CAD, CALD1, CAMK1, CAMK2D, CAMK2G, CAMK4, CAMKK2, CANX, CARD11, CARHSP1, CARMIL1, CARMIL2, CARS2, CASC3, CASP9, CASS4, CAST, CAVIN2, CBX3, CBX7, CCAR1, CCAR2, CCDC25, CCDC43, CCDC6, CCDC82, CCDC86, CCDC88B, CCL13, CCM2, CCNH, CCNL1, CCNL2, CCNY, CCR6, CCSER1, CD226, CD247, CD2BP2, CD44, CD5, CD7, CD84, CDC26, CDC5L, CDH6, CDK11A, CDK12, CDK17, CDKN1B, CDS2, CDV3, CEBPZ, CEP135, CEP170, CEP250, CEP43, CEP68, CERS2, CETN2, CFL1, CGGBP1, CHAMP1, CHCHD3, CHD1L, CHD3, CHD4, CHD8, CHMP2B, CHMP4B, CHMP7, CIC, CIRSR, CKAP5, CLASP1, CLASP2, CLDN5, CLEC2L, CLIC1, CLK1, CLK4, CLN3, CLNS1A, CLTA, CLTB, CMTM6, CNOT12, CNOT2, CNOT9, CNST, CNTNAP4, CNTRL, COG5, COL17A1, COPA, COPB2, COPE, CORO1A, CORO7, CPNE3, CPSF2, CREB1, CRIP2, CRKL, CSRP1, CSTF2T, CTDP1, CTNNA1, CTNNBL1, CTPS1, CTPS2, CTR9, CTTN, CUL9, CXCR4, CXXC1, CYFIP1, CYTIP, DAXX, DBN1, DBNL, DCAF5, DCAF8, DCP1A, DCP1B, DDA1, DDB2, DDX1, DDX17, DDX21, DDX24, DDX31, DDX41, DDX46, DDX5, DDX55, DEF6, DEK, DENND2C, DENND4A, DENND4C, DENR, DGKG, DHX16, DHX30, DHX8, DIAPH1, DIDO1, DIS3L2, DKC1, DLGAP4, DMTN, DMXL1, DNAH17, DNAJC1, DNAJC9, DNMT3A, DNPEP, DNPH1, DOCK10, DOCK11, DOCK2, DOCK7, DOCK8, DOK1, DOK2, DOK3, DPF2, DTD1, DTX3L, DUS3L, DYNC1I2, DYNC1LI1, DYRK1A, EAF1, EBAG9, EDC4, EEF1B2, EEF1D, EEF2, EGFLAM, EGLN1, EIF2A, EIF2B1, EIF2B5, EIF3B, EIF3C, EIF3E, EIF3G, EIF4B, EIF4ENIF1, EIF4G3, EIF5B, ELF1, ELF4, ELMO1, EML3, EML4, ENGASE, EP300, EPB41, EPB41L2, EPRS1, EPS15, EPS15L1, ERCC5, ERICH1, ESRP2, ESS2, ESYT1, ESYT2, ETS1, EVI2B, EVL, EXOC1, EXOC3L4, EXOSC9, F11R, F13A1, F2RL3, F5, FADD, FAF1, FAM114A2, FAM117B, FAM169A, FAM53B, FAM76B, FAM91A1, FBF1, FBL, FBXO4, FCER1G, FERMT3, FGA, FGD3, FGFR1OP2, FHOD1, FIP1L1, FKBP15, FKBP5, FLII, FLNA, FMNL1, FNBP1, FNBP1L, FNBP4, FNDC3B, FOSL2, FOXJ2, FOXK1, FOXO1, FRMD4B, FRY, FRYL, FST, FTSJ3, FUBP3, FUNDC2, FXR2, FYB1, FYN, G3BP1, GAK, GAPVD1, GATAD2A, GBF1, GCFC2, GCN1, GCSAML, GFPT1, GH2, GIGYF1, GIGYF2, GIMAP5, GIMAP8, GIT1, GIT2, GLCCI1, GLYR1, GMIP, GNL1, GOLGA4, GOLGB1, GP1BA, GP1BB, GPA33, GPATCH11, GPATCH8, GPI, GPN1, GPR171, GPR18, GPR183, GPS1, GPSM3, GRAP2, GRIK3, GRK2, GRK5, GSK3A, GSR, GTF2F1, GTF3C3, GTF3C4, GTPBP1, GYPA, GYS1, H1-0, H1-2, H1-5, H2AX, H3-4, HABP4, HACD3, HARS2, HAUS6, HBB, HCLS1, HDAC1, HDAC2, HDAC4, HDAC7, HDGF, HDGFL2, HECTD1, HIRIP3, HIVEP2, HLA-A, HLA-B, HLA-C, HMG20A, HMGA1, HMGB2, HMGN1, HNRNPA0, HNRNPA1, HNRNPA2B1, HNRNPC, HNRNPD, HNRNPDL, HNRNPH1, HNRNPH3, HNRNPK, HNRNPM, HNRNPUL2, HP1BP3, HS1BP3, HSP90AA1, HSP90AB1, HSP90B1, HSPB1, HSPBP1, HSPD1, HSPH1, HTATSF1, HTT, HUWE1, HYCC1, ICAM3, ICE1, IFI16, IKBKG, IL16, ILF2, ILK, IMMT, IMPDH2, INF2, ING5, INO80B, INPP5D, INTS1, INTS13, IPCEF1, IQGAP2, IQSEC1, IRAG1, IRAG2, IRF2BP2, IRF2BPL, IRS2, ITGA2B, ITGA4, ITGB1, ITGB3, ITPKB, ITPR1, IWS1, JCAD, JOSD1, JPT1, JUN, JUNB, KALRN, KARS1, KAT6A, KAT7, KCNAB1, KCNK9, KDM2A, KDM2B, KHSRP, KIAA1143, KIDINS220, KIF13B, KIF1B, KIF21A, KIF23, KLC2, KLC4, KMT2A, KMT2D, KPNA3, KPNA4, KRCC1, KRI1, KSR1, L3MBTL2, LAMTOR1, LARP1, LARP4B, LARP7, LAS1L, LASP1, LAT, LBR, LCP1, LEMD2, LEO1, LIG1, LIMA1, LIME1, LIMS1, LIN37, LMNA, LMO7, LNPK, LPXN, LRBA, LRCH1, LRRC47, LRRFIP1, LRRFIP2, LRWD1, LSM14A, LSP1, LSR, LTBP1, LUZP1, LYN, MACF1, MACROH2A1, MADD, MAGED2, MAP1A, MAP1B, MAP1S, MAP3K1, MAP3K2, MAP3K3, MAP3K7, MAP3K8, MAP4, MAP4K1, MAP4K2, MAP7D1, MAPK11, MAPK14, MAPKAP1, MARK2, MAST3, MAST4, MATR3, MAVS, MBD2, MBP, MCM2, MCM3, MCM3AP, MDC1, MDN1, MDP1, MEAF6, MECP2, MED14, MED24, MEPCE, METTL16, METTL3, MFAP1, MFF, MFSD2B, MFSD6, MIA2, MIB2, MIEF1, MIER1, MINDY1, MINK1, MKNK1, MLF2, MOB1A, MPHOSPH8, MPIG6B, MPRIP, MSH6, MSL3, MSN, MTDH, MTFR1L, MTMR12, MTMR2, MTOR, MTPN, MTRES1, MTSS1, MVB12A, MYCBP2, MYCT1, MYEF2, MYH9, MYLK, MYO18A, MYO1C, MYO9B, NAA30, NAA35, NAGK, NAP1L4, NBAS, NBEAL2, NBN, NCAPG, NCBP1, NCBP3, NCF2, NCK1, NCK2, NCOA2, NCOA7, NCOR1, NDRG1, NDRG3, NEDD1, NEK1, NEK7, NEK9, NELFE, NEXN, NF2, NFATC2, NFKB2, NFRKB, NFYA, NHERF1, NIBAN1, NIFK, NIN, NIPBL, NKAP, NKTR, NMT1, NOB1, NOC2L, NOLC1, NOP56, NOP58, NPM1, NRBP1, NRBP2, NRDC, NSFL1C, NSUN2, NUCKS1, NUCLEOLIN, NUDC, NUDCD3, NUFIP2, NUMA1, NUP214, NUP98, OGFR, OPTN, OR1C1, OSBP, OSBPL3, OSBPL8, OSTF1, OSTM1, OTUD4, OXR1, OXSR1, P2RX3, P2RY8, PA2G4, PABIR1, PABIR2, PABPN1, PACS1, PAG1, PAGR1, PAK2, PALM2AKAP2, PANK2, PARD3, PARN, PARP1, PATL1, PAXX, PBRM1, PCM1, PCNP, PCNT, PCYT1A, PCYT1B, PDAP1, PDCD4, PDE5A, PDE7A, PDHA1, PDHA2, PDLIM1, PDLIM2, PDPK1, PDS5A, PDS5B, PDYN, PEA15, PEAR1, PEBP1, PECAM1, PELP1, PFKFB3, PFKP, PFN1, PGAM1, PGRMC1, PGRMC2, PHACTR4, PHC3, PHF14, PHF2, PHF3, PHF8, PHIP, PHKA2, PHKB, PHLPP1, PHRF1, PI4KB, PIEZO1, PIK3R6, PIKFYVE, PITPNM2, PKM, PKN2, PKN3, PLA2G4A, PLCB2, PLCL1, PLEC, PLEKHA2, PLEKHG2, PLEKHO1, PLEKHO2, PLG, PLK1, PLS3, PLXDC2, PML, PMS2, PNN, POGZ, POLD3, POLR2A, PPA2, PPAN, PPFIA1, PPFIBP1, PPHLN1, PPP1R12A, PPP1R12C, PPP1R14A, PPP1R2B, PPP1R3E, PPP1R7, PPP1R9B, PPP2R5D, PPP3CB, PPP3CC, PPP6R1, PPP6R3, PRAM1, PRCC, PRDX6, PREX1, PRKAR1A, PRKAR1B, PRKAR2A, PRKAR2B, PRKCB, PRKCD, PRKCH, PRKCQ, PRKDC, PRKRA, PROSER2, PRP4K, PRPF3, PRPF40A, PRR12, PRRC2C, PSD2, PSD4, PSIP1, PSMA3, PSMA5, PSMD11, PSMD2, PTDSS2, PTGES3, PTPN12, PTPN13, PTPN22, PTPN6, PTPN7, PTPRC, PTPRCAP, PUM1, PUM2, PURB, PUS1, PWP1, PWWP2A, PYGO2, R3HDM1, RAB11A, RAB11FIP1, RAB15, RAB37, RAB4B, RAB8A, RABEP1, RABGAP1L, RABL6, RACGAP1, RAD23A, RAD9A, RALBP1, RALGAPA1, RALGAPA2, RALY, RAN, RANBP1, RANBP2, RANBP3, RAP1GAP2, RAPGEF1, RAPGEF2, RAPGEF6, RASA3, RASAL3, RBBP6, RBL1, RBL2, RBM12B, RBM14, RBM15, RBM15B, RBM17, RBM25, RBM33, RBM34, RBM39, RBM5, RBM6, RBM7, RBM8A, RBMX, RBMXL1, RBMXL3, RBP3, RCHY1, RCSD1, REEP4, REM1, REPS1, REPS2, RER1, RERE, RETREG2, RETREG3, REXO2, RFC1, RFTN1, RFX5, RGCC, RGS14, RGS19, RGS3, RHBDD1, RHBDF2, RIC8A, RICTOR, RIF1, RIPOR2, RMDN3, RMND5B, RNF169, RNF20, RNF213, RNF25, RNF31, RNPS1, ROBO2, ROCK2, RPAP2, RPAP3, RPL13, RPL21, RPL23A, RPL26, RPL27A, RPL29, RPL34, RPRD2, RPS14, RPS27, RPS27L, RPS3, RPS3A, RPS6KA1, RPS6KA3, RPS6KA4, RPS8, RPTOR, RRAGC, RRAS2, RRBP1, RRP1B, RSF1, RSL1D1, RSRC2, RTN1, RUNX1, RWDD2B, SAFB, SAFB2, SAMD14, SAMHD1, SAMSN1, SAP30BP, SASH3, SATB1, SAXO6, SCAF1, SCAF11, SCAMP2, SCARF1, SCFD1, SCYL2, SDAD1, SDE2, SEC16A, SEC22B, SEC23IP, SEC31A, SEC62, SEMA4D, SENP7, SEPTIN1, SEPTIN4, SEPTIN6, SEPTIN7, SEPTIN9, SERBP1, SERINC1, SETD1A, SETD1B, SETD2, SETMAR, SF1, SF3A1, SF3B1, SF3B2, SFPQ, SFSWAP, SGPP1, SH2D2A, SH3BP1, SH3GL1, SH3KBP1, SIGIRR, SIK2, SIK3, SIN3A, SIPA1, SIT1, SKAP2, SKIC2, SLA2, SLAIN2, SLC12A6, SLC16A1, SLC16A7, SLC2A1, SLC2A3, SLC35D3, SLC35F6, SLC38A1, SLC38A12, SLC4A1AP, SLC6A20, SLC7A6OS, SLC9A1, SLK, SLTM, SLU7, SMARCA2, SMARCA4, SMARCA5, SMARCC2, SMARCE1, SMC1A, SMC3, SMC4, SMIM1, SMTN, SNAP23, SNCA, SND1, SNIP1, SNN, SNRNP200, SNRNP70, SNTB1, SNW1, SNX12, SNX29, SNX3, SON, SORBS3, SORT1, SP100, SP110, SP140, SP3, SPAG9, SPECC1, SPECC1L, SPEN, SPN, SPTA1, SPTAN1, SPTB, SPTBN1, SQSTM1, SRCAP, SRF, SRPK1, SRPRA, SRRM1, SRRM2, SRRT, SRSF1, SRSF10, SRSF11, SRSF2, SRSF5, SRSF6, SRSF7, SRSF9, SSB, SSBP1, SSH1, SSH3, SSRP1, ST13, STAM2, STARD3NL, STIM1, STK10, STK11, STK11IP, STK3, STK39, STK4, STMN1, STON2, STRIP1, STRIP2, STRN, STRN3, STT3B, STX11, STX4, STX7, STXBP5, SUB1, SUDS3, SUPT6H, SURF2, SUSD3, SVIL, SYAP1, SYMPK, SYNE1, SYNE2, SYNJ1, SYNRG, SYTL1, SYTL2, SYTL3, SYTL4, SZRD1, TACC1, TAF12, TAF15, TAF7, TAGAP, TAGLN2, TANK, TAOK3, TBC1D1, TBC1D10B, TBC1D10C, TBC1D15, TBC1D22A, TBC1D25, TBC1D2B, TBC1D5, TBC1D9B, TBXA2R, TC2N, TCEA1, TCEAL3, TCOF1, TCP1, TERF2IP, TESPA1, TET1, TFAP4, TFIP11, TGFB1I1, THAP12, THBS1, THEMIS, THOC2, THRAP3, THUMPD1, TIAM1, TIMM8A, TJAP1, TJP2, TLE3, TLE4, TLN1, TLN2, TMBIM1, TMC8, TMCC1, TMCC2, TMEM179B, TMEM40, TMEM63A, TMEM87A, TMEM94, TMF1, TMOD3, TMPO, TMSB4X, TMX1, TMX4, TNIK, TNRC6B, TNRC6C, TNS1, TOE1, TOM1, TOM1L1, TOMM20, TOMM70, TOP2A, TOP2B, TOR1AIP1, TOR4A, TP53BP1, TP53I11, TP53RK, TPD52L2, TPI1, TPM1, TPM2, TPR, TRA2A, TRAFD1, TRAPPC10, TRAPPC12, TRAPPC9, TRAT1, TRIM21, TRIM22, TRIM25, TRIM28, TRIP10, TRIP12, TRIR, TRPC6, TSC1, TSC22D4, TSG101, TSNAX, TSSC4, TTC1, TTC7A, TTN, TUBA1A, TUBA4A, TUBB1, U2SURP, UBAC1, UBE2O, UBE2V1, UBE4B, UBN1, UBR4, UBR5, UBXN4, UFD1, UIMC1, URI1, USO1, USP10, USP15, USP28, USP39, USP4, USP42, USP47, USP7, USP8, USP9X, UTP14A, UTP18, VAMP2, VAMP8, VAPA, VAPB, VASP, VCL, VCP, VCPIP1, VDAC1, VDAC2, VIM, VIRMA, VPS13C, VPS13D, VPS50, VRK1, VSIR, WAPL, WDR20, WDR26, WDR37, WDR44, WDR59, WDR70, WDTC1, WIPF1, WIPI2, WNK1, WRNIP1, WTAP, XPC, XRCC1, XRN2, YTHDC2, ZBTB17, ZBTB21, ZBTB7A, ZC3H11A, ZC3H13, ZC3H14, ZC3H18, ZC3H4, ZC3HAV1, ZC3HAV1L, ZCCHC8, ZDHHC18, ZDHHC5, ZFYVE19, ZGPAT, ZMYM4, ZMYND11, ZNF148, ZNF185, ZNF22, ZNF276, ZNF318, ZNF326, ZNF446, ZNF468, ZNF654, ZNF740, ZRANB2, ZRSR2, ZYX, ZZEF1

Column: 12977_2018_423_MOESM1_ESM.xlsx-Table_S9-KSEA_Kinase_Scores; 12977_2018_423_MOESM1_ESM.xlsx-Table_S10-KSEA_Kinase-Substrate_Dataset
Genes (92): AKT1, AKT2, ARAF, ATM, ATR, AURKA, AURKB, BRAF, CAMK2A, CAMKK1, CDC7, CDK1, CDK14, CDK16, CDK2, CDK5, CDK6, CDK7, CHEK1, CHEK2, CHUK, CSNK1A1, CSNK2A1, CSNK2A2, CSNK2B, FYN, GRK5, GSK3A, GSK3B, GTF2F1, HIPK2, IKBKE, LIMK1, LIMK2, MAP2K3, MAP2K4, MAP2K6, MAP2K7, MAP3K1, MAP3K5, MAP3K6, MAP3K7, MAPK1, MAPK11, MAPK14, MAPK3, MAPKAPK2, MARK2, MKNK1, MKNK2, MOS, MTOR, NUAK1, PAK1, PAK4, PDK1, PDK2, PDK3, PDK4, PDPK1, PLK1, PRKAA1, PRKAA2, PRKACA, PRKCA, PRKCB, PRKCD, PRKCE, PRKCG, PRKCH, PRKCI, PRKCQ, PRKCZ, PRKD1, PRKD2, PRKDC, PRKG1, RAF1, RET, ROCK1, ROCK2, RPS6KA1, RPS6KA3, RPS6KB1, RPS6KB2, SGK1, SRC, STK11, STK25, TBK1, TESK1, UHMK1

Column: 12977_2018_423_MOESM1_ESM.xlsx-Table_S10-Unnamed_2
Genes (155): ABCF1, ADD1, AHNAK, ANXA2, ARHGEF6, ATM, BACC1, BAD, BCLAF1, CAAP1, CAD, CALD1, CAMK4, CANX, CARHSP1, CCAR2, CCDC6, CCM2, CCNH, CD44, CD5, CDKN1B, CFL1, CGGBP1, CIC, CTNNA1, CTPS2, CTTN, DBN1, DBNL, DDX24, EEF1D, EPRS1, EPS15, ETS1, F11R, FADD, FLNA, FYB1, FYN, GFPT1, GPS1, GRK2, GRK5, GSK3A, GTF2F1, GYS1, H1-2, HDAC1, HDAC2, HDAC7, HLA-A, HMGN1, HNRNPC, HNRNPH1, HNRNPK, HNRNPM, HSP90AA1, HSP90AB1, HSPB1, ITGA4, ITGB3, JUNB, KHSRP, KIF13B, KLC2, LARP1, LCP1, LIG1, LMNA, LMO7, LSP1, MAPK14, MARK2, MCM2, MDC1, MYCBP2, MYH9, MYLK, NAGK, NBN, NCBP1, NCF2, NDRG1, NEDD1, NELFE, NFKB2, NHERF1, NOLC1, NUCLEOLIN, NUDC, NUMA1, OGFR, OPTN, OSBP, OXSR1, PABIR1, PAK2, PARN, PATL1, PDCD4, PDHA1, PDHA2, PDPK1, PEA15, PFKFB3, PIKFYVE, PKM, PML, POLR2A, PPP1R12A, PPP1R12C, PRKAR1A, PRKAR2B, PRKCD, PROSER2, PTGES3, PTPN12, RABEP1, RAD9A, RAN, RAPGEF2, RBL2, RCSD1, RPL21, RPS3, RPTOR, SF1, SFPQ, SLC9A1, SMC1A, SMC3, SNRNP70, SNW1, SORT1, SP3, SPN, SRPK1, SRRM2, SSB, SSH1, STIM1, STK4, STMN1, SUDS3, TAGLN2, TBC1D1, TBXA2R, TERF2IP, TOP2B, TOR1AIP1, TRIM28, UIMC1, USP7, VIM
